Paper: PMC11439758
Source: Rummagene, which extracts columns of genes from supplementary tables. Genes are given as human symbols even where the study used another organism, and not in the table's order.

Column: JRM-56-40608.nxml-Table_I-Injury_level
Genes (5): C7, CD1A, CD4, CYRIB, SLC25A5
